Gene lists read by software from the paper's tables and supplementary files (Rummagene). Names were converted to human gene symbols, whatever the organism studied; row order is not kept.

Genes (14): KIF1B, STK35, SDC3, IL6, TMOD3, FCAR, NEDD9, RCSD1, ANXA2, RAB22A, GAN, LMTK2, ACTN4, GAPDH
Column: 41467_2026_77854_MOESM1_ESM.pdf-0-Gene

Paper: PMC13748656
